Source: Rummagene, which extracts columns of genes from supplementary tables. Genes are given as human symbols even where the study used another organism, and not in the table's order.

Genes (24): RBM20, DES, TCAP, SCN5A, VCL, PLN, ACTN2, TMPO, MYH6, MYBPC3, BAG3, NEXN, TNNC1, DSG2, SGCD, TPM1, TNNT2, LMNA, TNNI3, LDB3, ANKRD1, ACTC1, MYH7, DMD
Column: suz033.nxml--Gene
Caption: Table **2**  Genes most frequently implicated in genetic dilated cardiomyopathyAutosomal dominant transmissionTTN 3Myopathy with cardiac and respiratory muscular involvementTibial muscle dystrophyLMNAEmery-Dreifuss muscular dystrophyHutchinson–Gilford ProgeriaWerner syndromeMYH7Hypertrophic cardiomyopathyNon-compacted ventricleMYH7 associated myopathyMYH6SCN5ABrugada syndromeIdiopathic ventricular fibrillationSinus node diseaseConduction system disordersMYBPC3TNNT2Restrictive cardiomyopathy TTNT2 relatedBAG3ANKRD1RBM20TMPOLDB3TCAPLimb girdle muscular dystrophyVCLTPM1TNNI3Restrictive cardiomyopathyTNNC1ACTC1ACTN2DESMyofibrillar myopathyNEXNPSENSGCDPLNDSG2X-linked transmissionDMDTAZType 2 endocardial fibroelastosisAutosomal recessive transmission

Paper: PMC6439912
